Paper: PMC5626704
Source: Rummagene, which extracts columns of genes from supplementary tables. Genes are given as human symbols even where the study used another organism, and not in the table's order.

Column: 41598_2017_Article_12986.nxml--Gene
Caption: effect of these SNPs on expression of the respective proteins varies with diagnosis (Table **3**)  Significant SNP x Diagnosis interaction and results stratified by diagnosisAdjusted P-valueIL6RCHGAF7SERPINA1CXCL1VWFTNCSELELEPCST3PROS1IL12BCXCL13CD5LMMP9RETNEGFRKITLGPRL
Genes (19): CD5L CHGA CST3 CXCL1 CXCL13 EGFR F7 IL12B IL6R KITLG LEP MMP9 PRL PROS1 RETN SELE SERPINA1 TNC VWF
